Paper: PMC11293183
Source: Rummagene, which extracts columns of genes from supplementary tables. Genes are given as human symbols even where the study used another organism, and not in the table's order.

Column: 13014_2024_Article_2496.nxml-Table_1-ID
Genes (6): F2, F7, ATP5PF, F3, F5, F8
